Paper: PMC11000110
Source: Rummagene, which extracts columns of genes from supplementary tables. Genes are given as human symbols even where the study used another organism, and not in the table's order.

Column: main.nxml-Table_1-Protein
Genes (59): RPS21, AK4, AK2, HADHA, MACROH2A1, GLRX5, CUTA, BUD31, LETM1, HM13, RPS27A, PPAT, BASP1, MAPRE2, ATAD3A, HLTF, EIF4G3, NUP205, HADHB, STRAP, MME, HYPK, SNRPN, GLO1, TOMM40, UBA52, GBE1, NAA10, HBD, CRYZ, BCKDHB, EIF3L, ILKAP, NIPSNAP1, ARHGEF1, ISG20, MT-CO2, OLA1, PYM1, VTN, MEF2B, TCL1A, CAMK2D, ATP5F1E, CSNK2B, TST, NACA, WDR12, HBA2, OXCT1, STK4, ACSF3, LSP1, SYAP1, CD74, PRKAR2B, MCCC1, GAR1, PTGES3

Column: main.nxml-Table_2-Protein
Genes (43): HM13, BCKDHB, PSAT1, PDHB, ALDH5A1, HBD, COX5B, LETM1, PRKDC, CRYZ, PRKAR2B, HBA2, MSH6, SCFD1, OLA1, RAVER1, TBC1D4, MACROH2A1, OXCT1, TST, MME, MACROH2A2, AKR1B1, LSP1, STK4, TPD52, ABHD10, HBA1, IDH2, MZB1, RPL18, NIPSNAP1, HADHB, SH3GLB2, NCAPD2, ATAD3B, NDUFAF7, CAMK2D, PSPC1, PYCR2, ACSF3, SLC3A2, MT-CO2
